Paper: PMC6103602
Source: Rummagene, which extracts columns of genes from supplementary tables. Genes are given as human symbols even where the study used another organism, and not in the table's order.

Column: APJCP-19-1639.nxml--Gene_name
Caption: in Figure 4. According to this Figure, the majority of presented hub-bottleneck proteins in **Table 1**  Nine Crucial Nodes Related to the PPI Network of Oral CancerKNG1AGTANXA1CXCL8IGHV3-23CRPIGHA2COL1A1FN1
Genes (7): AGT, ANXA1, COL1A1, CRP, CXCL8, FN1, KNG1
